Paper: PMC8370767
Gene lists read by software from the paper's tables and supplementary files (Rummagene). Names were converted to human gene symbols, whatever the organism studied; row order is not kept.

Column: elife-64846-fig4-data1.xlsx-Figure_4C-Source_Data_Figure_4C
Caption: Source data of Figure 4A, C–G
Genes (400): CEBPE ETV4 CEBPG GATA2 ZIC1 GSC GATA3 ERG SIX1 HIC2 TEAD4 HES7 ZSCAN4 STAT1 DMRT3 FOXP3 FOXC2 CTCFL EGR2 ELF3 GLIS2 CLOCK RORC PITX3 ZNF263 EN2 NR3C2 NFATC2 RFX2 GMEB2 JUND NR2F2 ETS1 FOXP2 POU3F1 RAX2 NFYB TBX2 FOSL2 RORA RUNX3 EOMES MEF2C MSX1 POU4F2 FOSL1 HOXC13 FOXI1 MYB FOXF2 IRF8 FOXK1 ISX SOX15 ZNF410 POU2F1 ELK1 CREB3 ONECUT3 FOXD2 PRDM1 GLIS3 OLIG1 BARHL2 FOXC1 MEF2D FOXH1 HEY1 FOXO6 HNF1B FOXA1 ZNF384 BSX SP3 MLX UNCX MLXIPL SOX8 POU3F3 POU5F1 FOXO3 ISL2 GRHL2 TBX15 ERF MEIS1 TP63 PKNOX2 POU6F2 RHOXF1 NKX6-1 MTF1 ATF4 SHOX SPI1 REL SP1 RAX SCRT1 EMX2 TGIF1 MAFF THAP1 OTX1 MNT NR2C2 MZF1 IRF2 HSF1 CEBPA CENPB SP2 USF2 NFKB2 LMX1A PBX1 ELK4 HOXA13 HSF4 HIF1A DUX4 ZNF24 DBP OLIG3 SPIC MEOX1 EVX1 TFEB E2F1 TCF7L1 MSX2 ZBTB7A RELA MSC NFE2 TBXT TFDP1 VDR EBF1 PROP1 JUNB NR4A1 E2F2 HINFP TBR1 IRF3 FOXO4 VAX2 GLI2 LHX2 NEUROD2 TWIST1 FOXG1 ZBTB18 RARA ZBTB7B STAT3 MGA FOS ELF4 IRF1 CEBPD FOXD1 ZNF740 SNAI2 NEUROG2 HOXD13 ZNF282 POU2F2 SPDEF EMX1 VSX2 TCF7L2 HOXD11 RUNX2 USF1 CUX1 BACH2 PLAG1 TBX21 HOXC10 CEBPB BHLHE40 MYCN ETV2 ETV3 XBP1 SIX2 RORB NEUROD1 ATF7 PBX2 IRF7 SMAD3 TP53 TEAD3 BCL6B VENTX RXRB RBPJ NFIA GCM1 MYC BARX1 NR2F1 VSX1 KLF14 TEAD2 POU4F1 TCF4 TBX5 POU5F1B CDX1 PAX9 TBX20 ESR2 GBX2 DLX6 MEF2A PDX1 TGIF2 NOTO ID4 NRF1 OLIG2 ESX1 IRF4 ESR1 RREB1 SREBF1 SREBF2 NR1H4 ZBTB7C SPIB PKNOX1 RELB ONECUT1 HOXC11 PAX5 HOXA5 MIXL1 PROX1 ZBTB33 TFE3 LMX1B TFAP2C TBX1 EHF GLIS1 TBX4 TFEC HES5 NFATC3 MYF6 EGR4 PRRX1 VAX1 ETV6 E2F4 HMBOX1 NHLH1 TP73 SCRT2 GSX1 HNF1A BHLHE22 ELF5 IRF9 ETV1 JUN LBX2 FLI1 SOX4 ASCL1 PAX3 GATA5 PAX1 KLF13 LEF1 GCM2 YY1 E2F7 ELK3 FIGLA BATF3 CTCF TFAP2A MEF2B NR4A2 HOXA2 SP4 NR3C1 BHLHE41 RXRG OTX2 MEIS2 NKX6-2 EN1 SRY RFX3 PBX3 CDX2 ZNF143 TFAP4 RFX4 MITF RFX5 MNX1 MEOX2 ESRRB GRHL1 POU3F4 LBX1 SOX21 JDP2 TEF GATA6 TFAP2B MXI1 GSX2 NKX3-2 TCF3 BHLHE23 KLF16 NFIC LHX6 ETV5 NFIX HOXB2 EGR1 POU6F1 ONECUT2 E2F6 FEV PAX7 CUX2 LHX9 FOXB1 E2F8 MEIS3 REST MAFK KLF9 FOXK2 SP8 PAX4 NKX2-8 POU4F3 E2F3 ZNF354C HOXA10 ZIC3 NFIL3 GBX1 MYBL2 HLF HEY2 CREB3L1 TEAD1 NFYA HOXB3 ELF1 EGR3 CREB1 HESX1 FOXL1 SRF EVX2 POU3F2 HSF2 ZEB1 SOX9 ZIC4 ZBED1 MAX KLF5 PPARG MAFG NKX2-3 POU1F1 PHOX2A YY2 TFCP2 NRL TBX19 ALX3 SOX13 DUXA HNF4G FOXP1 MYBL1 NFKB1 GSC2 SOX10 HOXB13 HOXC12 IRF5 INSM1 KLF4 HOXD12

Column: elife-64846-supp3.xlsx-Table_S3-Supplementary_File_3_MRA_results
Caption: and POU3F3 were the top 10 most statistically significant (Benjamini–Hochberg p<0.0001) (Figure 1C and **Supplementary file 3**)  Master regulator analysis (MRA) results
Genes (796): MBD1 CUX2 NR4A3 MYNN ZNF79 PBX1 VENTX GATA2 PRDM8 ZBTB7C ZNF155 CXXC1 RFX1 CSRNP3 ETV1 FOXA1 ZNF22 SIM2 HMGN3 TBX2 CENPA NR1I3 PRRX2 ATF6 SON KLF6 RFX7 SGSM2 HINFP PAX9 ZNF80 PURA NFX1 HOXB13 E2F5 TERF1 ETS2 NKX3-1 OVOL2 ANKZF1 FLI1 DPF3 DZIP1 MYCN ZNF146 SOX3 ZNF408 MECP2 CREB3L1 NKX2-2 FOXD2 JUN ZNF225 ZNF277 PAX4 ELF1 SREBF2 BACH1 PAX5 ZIC1 CREB3 NACC2 RXRA SP140L USF2 TBPL1 TFEB ELK3 LTF STAT5B RELA HIVEP2 POU6F2 ZFP37 ZNF136 SALL1 ZNF236 NCOA3 VEZF1 NFIL3 CENPT DEAF1 GLI1 ZNF264 THAP4 ZBTB16 TOPORS SOHLH2 PRDM14 MLX ZNF493 ZNF287 GTF2B ZNF510 PLSCR1 IRF6 EEA1 HNF4G THRA PLAGL1 NPAS3 ZNF674 ZNF16 ZNF717 HHEX MXI1 SIX1 E2F3 HMX1 SOX13 GABPA GATA6 JUND PLAGL2 NFIC TFCP2 ZFX ZNF7 WIZ NCOA1 DMRT1 BAZ2A ZNF365 GCM2 ETV6 ZNF318 HNF1A HOXD9 NKX2-8 ZNF107 JRKL ZNF358 PATZ1 NFE2L2 ALX4 NFIX HEY2 ZNF384 CGGBP1 TRAFD1 DR1 ZXDC WT1 POU4F3 CC2D1A SOX30 PAX3 SPDEF NR1I2 THAP3 ZNF696 ZSCAN2 POU4F2 EBF2 ZNF34 NFKB1 HSF4 ZNF334 PHOX2A SNAI1 ZNF430 PHF21A POU2F2 SRCAP ZBTB25 TFAP4 ZNF26 CSRNP2 ZBTB32 PHF20 FOXL1 ONECUT2 NFATC3 HIVEP3 ZNF394 ZNF350 ZNF142 ESR2 BCL6 LHX2 RUNX2 REXO4 TSC22D1 THYN1 ZBTB10 GATAD2A RFX4 TCF3 PRDM5 E2F2 PURG ZNF580 ETS1 E2F4 ATF5 ZNF629 NFYC CREB3L2 ZBTB40 YY1 PRRX1 DOT1L ZNF467 TAL1 ZNF143 KLF12 INSM1 POU2F3 ELF5 CREB5 UBP1 CREBZF POU3F3 ZNF133 E2F8 FOXJ1 ZBTB11 RREB1 ZNF780B ZNF267 TLX1 NEUROD6 DPF1 MYT1L ZNF623 ETV3 CASZ1 SOX9 ZNF239 PBX2 FOXN3 STAT2 DRAP1 FEV HBP1 TBX4 ZNF248 ZNF669 EHF AHCTF1 VAX2 NPAS1 MLXIPL NFIB ZNF484 KLF9 KLF1 NR5A1 ZSCAN5A SIX2 HAND2 DBP HES2 ZFP30 LMX1B SLC2A4RG TP73 SIM1 ZNF639 PIN1 TEAD1 THAP7 CEBPG ZNF571 ZBTB20 MITF ZNF81 NR2C2 BBX ATOH1 HOXA3 GMEB2 HOXC4 NPAS2 CREM FOXO4 SNAPC5 ZNF562 MNT ZBTB7A AHR ZNF324 NFAT5 TBX3 NR1D2 GRHL2 NR3C1 GPBP1L1 IRF2 HOXB3 MEIS2 LEF1 ZNF609 MGA AKAP8 NHLH1 ZNF76 CEBPB MTF2 SOX11 ASCL1 YBX2 TBX6 SOX5 ZNF214 ZFHX4 AHDC1 HSF1 TERF2 HIVEP1 SOX14 SAFB2 ADNP2 POU3F1 CREB1 BACH2 RORB ZNF274 SATB2 PITX2 POGK KLF2 SP100 ZNF157 PROP1 HMBOX1 ZKSCAN5 MAFG HEYL SHOX2 GLI3 GFI1 SETBP1 ZBTB5 MBD3 ETV4 LHX5 MBD2 ZNF35 FOXH1 PPARD FOXN2 SNAPC2 ZNF280A FOXA2 PHOX2B PHF1 ZNF512B NR4A1 ERF KLF15 SRY KLF5 SOX4 SP1 IKZF1 PRMT3 OVOL1 EMX1 GTF2IRD1 IRF1 PA2G4 ZNF207 MNX1 PRDM1 BATF MYBL2 ZBED4 SMAD9 GATA1 TCF12 ZNF227 ZNF184 FOXC2 ZNF556 ZNF257 FOXF1 EMX2 ZNF444 IRF5 SAFB RFX2 ZNF426 ZNF672 TLX2 ZBTB44 CDX2 ZNF215 BMAL2 TCF21 KLF11 SIX3 SCMH1 PREB ZNF337 FOSL2 CEBPE MAF CDX1 ZNF33B SMAD1 EGR2 TFAP2C ZNF587 BARX2 NHLH2 ZNF93 SETDB1 MYOD1 ZNF586 SALL2 NFATC1 ZFHX2 PRDM16 NRF1 TEAD4 BRF2 NEUROG2 MAZ SRF ZNF268 RARA SPEN HMG20A ZNF134 ARNT STAT1 MEF2C ZNF132 NFATC4 RFX3 ZBED5 RXRG ZNF688 HNF4A ADNP ZNF711 MEF2A IRX5 ZNF91 IRF8 TFDP3 EGR1 DDIT3 MEF2D POU4F1 IRF4 ZNF544 ZBTB6 ATF6B SMAD5 SP4 FOXO1 ZNF692 CDC5L ZNF654 THAP1 ZNF37A ARID3A DNMT1 MYB KLF8 FOXE3 RXRB FOXP3 E2F1 ZNF208 CAMTA2 E4F1 TFEC CIC ZNF232 MAFF ATMIN MEOX2 EPAS1 SOX21 ZNF665 ZNF771 POU2AF1 DLX6 ZNF75D THAP9 PPARG PITX1 NCOA2 NR2F6 PRDM4 KLF7 EVX1 FEZF2 BNC2 FOXO3 CENPB KDM5B ZKSCAN4 GATA3 FOXJ3 PKNOX1 RAG1 ATF7 OSR2 PROX1 ZFY SKIL STAT3 ZNF83 PRDM13 EGR3 ARID5A GTF3A LBX1 ELK4 MYBL1 MXD3 ZNF750 ZNF329 ZNF292 ZNF24 ZNF606 STAT4 ZBTB1 PITX3 ZNF84 AIRE ZNF273 SNAI2 ZNF423 PPARA ZNF12 ESRRG ZNF710 NFE2 CHCHD3 NR4A2 ZNF254 POU3F4 ESRRA REL ZNF646 TMF1 CXXC4 ISL1 TFAP2A ETV5 ZNF212 POU3F2 BPTF TIGD6 SOX12 IKZF5 ZNF442 FOXE1 ZNF235 ZNF189 ZSCAN12 ZBTB43 RELB FOXF2 ZHX3 MLXIP ARNT2 ARID5B CBX2 TBR1 BAZ2B ZBTB39 ZNF32 FOXL2 MAFB SP3 ZNF14 TCF7 TBX1 SIX5 ZBTB24 DLX2 POU2F1 HLF LHX3 HAND1 HEY1 ZNF787 ZKSCAN1 FOSB HSF2 SOX1 ZNF202 PAX1 HLX ZNF85 ZNF473 ZNF460 ZNF428 ZBTB7B ELF2 PLAG1 ZBED2 NFE2L3 ASH1L MEOX1 TBX10 MAX HOXA7 NFYA NR3C2 GCM1 TFDP2 FOXM1 GBX2 TCF20 CTCF NR2E1 ATF2 KIN HMGA1 TCF4 DMTF1 MYC KCMF1 ZFPM2 ZNF611 ELK1 CRX ZFHX3 ZEB2 SPI1 FOS MYOG ZNF652 HMGA2 ZNF549 POU1F1 PAX8 HESX1 ALX3 MSX2 ZNF345 IKZF3 ZNF804A MBNL2 ZIC3 FOXG1 NRL ZNF281 THAP11 HIC2 ATF1 ZBTB17 NFYB ZNF197 NEUROG1 CEBPZ OLIG2 THAP10 ZNF276 FOXD3 SOX10 MYT1 TGIF1 RUNX3 ZNF551 TBX21 TP63 TFAP2B NFKB2 ZEB1 ZBTB3 STAT6 ERG HOXB2 PAX2 NR2C1 ETV2 HIF3A MTF1 AR NFE2L1 HOXD10 ASCL3 TCFL5 CLOCK KLF3 TFDP1 NR6A1 HOXA1 ZNF230 CREBL2 ZHX2 ZNF282 PRDM12 RBPJ TFCP2L1 TFE3 ZSCAN16 ZNF574 RLF PGR STAT5A SOX17 AKAP8L BNC1 XBP1 GLI2 IRF3 ZNF821 ZNF219 SP110 ONECUT1 IRX4 ZNF407 ZNF592 RARG HIC1 ZBTB38 TBP ZNF140 VDR ZNF536 HOXA2 TBX5 CEBPD ZNF117 TRPS1 ZNF480 RORA TWIST1 CUX1 FOXC1 SKI ZNF205 GMEB1 ZNF682 ELF4 ZNF528 SIX6 KLF10 TBX19 ZKSCAN3 ZNF354A ZNF250 NEUROD2 MSC ZNF200 ZNF43 NKX6-1 IRF7 DLX4 SREBF1 ZNF671 ZFP64 GATA4 JRK ETV7 FOXB1 ZNF415 JUNB BARX1 PRDM9 ZNF395 NKRF LYL1 MEIS1 ZNF195 ZNF253 HMG20B PDX1 ZNF124 BCL11B TCF15 GFI1B MXD1 TTF1 ZNF3 RORC BMAL1 ZNF471 ALX1 NR1H4 SNAPC4 AEBP1 GSC2 ESR1 FOSL1 FOXK2 TEF SMAD4 ZBTB33 MBD4 RBCK1 EGR4 RAX ZNF74 FOXI1 VSX1 PRDM2

Column: elife-64846-fig7-data3.xlsx-Figure_7J-Unnamed_3
Caption: Source data of Figure 7C–G, J
Genes (5): NANOG ITGA5 CD44 TNC PLAU

Column: elife-64846-fig7-figsupp1-data4.xlsx-Figure7-S1E-Unnamed_4
Caption: Source data of Figure 7—figure supplement 1B–E, G, I, K
Genes (15): VIM STAT3 ASCL1 FOSL1 NCAM1 CD44 SERPINE1 S100A4 RUNX1 FN1 DLL3 TIMP1 CCN2 GAPDH OLIG2

Column: elife-64846-supp5.xlsx-Table_S5-Unnamed_2
Caption: using the GSEA software (http://www.broadinstitute.org/gsea/index.jsp) (Subramanian et al., 2005). Gene signatures are listed in **Supplementary file 5**  Gene signatures used for the gene set enrichment analysis (GSEA)
Genes (50): CTSB GLIPR1 S100A11 BNC2 CAV1 COL1A1 COL15A1 PTGS2 ARPC1B RAC2 PI3 CYP1B1 RUNX1 P4HA2 TNFAIP8 TGFBI SLPI LOX BCL3 IER3 PLAUR RARRES1 IL7R VDR MMP7 LY96 RAB27A CTSC COL5A1 ACP3 CDCP1 FTL NDRG1 LUM COL1A2 PRSS23 ITGB1 COL3A1 SYNGR2 NNMT SDC1 RGS2 ANPEP IL6 CNN2 CD72 SPAG4 BACE2 GPRC5A THBS1

Column: elife-64846-supp5.xlsx-Table_S5-Unnamed_3
Genes (50): NARF PDGFRA IL1RAPL1 GPR17 MYB PLAAT1 ZNF804A EPHB1 SLC17A6 SOX10 KLRC3 VIPR2 KLRK1 PCDHA9 MAST1 RAB33A CPAP JPT1 MYT1 BCL11A PFDN2 TCP1 SLC1A1 JPH3 RASL11B UGT8 NPPA GRID2 KCNK3 PTTG1 NMU CDKN1C NHLH1 MTSS1 CLGN SIM2 HDAC2 SMPD3 CA10 PKMYT1 ERBB3 KLRC4 DACH1 GABRB3 DCTN3 HOXD3 ZFP69B BAMBI PLCB4 PAK5

Column: elife-64846-supp5.xlsx-Table_S5-Unnamed_4
Genes (50): EYA2 PNPLA6 RBCK1 MLC1 SLC4A4 ACSBG1 ZFHX4 RASGRP1 PLCE1 UPF1 TYK2 BCKDHB DTNA SPRY2 ZNF45 MYO5C VAV3 ACSL3 GATM PLCG1 DENND2A BMAL1 PPARGC1A SOX9 TJP1 LHFPL6 SLC3A2 SEPTIN11 EFCAB14 GRIK1 PTPRA SLC20A2 USP8 DGLUCY NCOA1 FGFR3 PAX6 CST3 ZHX3 NPEPL1 PHKB ABLIM1 BBS1 CTNND1 ELOVL2 SALL1 MEOX2 POLRMT STXBP3 CDH4

Column: elife-64846-supp5.xlsx-Table_S5-Unnamed_5
Genes (325): UGCG VMP1 CNTNAP1 SOCS3 TIFA SERTAD1 FAM131B CREB3 SMOC2 TMEM151B LOXL2 KIAA1549L HAS2 EMILIN2 B2M RRAS IRAK2 SLC16A9 LRP2 SLC2A3 PEPD ELL2 STING1 SNX10 FAM43A ADAMTS14 S100A10 CLIC2 TNFRSF9 NFKBIA PSMD5 ZNF766 ZNF528 ARHGEF16 DRAM1 SERPINA3 MAOB C1orf198 NUDT4 ABR ANXA1 ZNF611 ZNF267 RAB31 TRIM8 FZD8 L1CAM HIVEP1 BMP5 FOSL2 GRWD1 ISG20 IFITM1 ZNF329 TNFRSF12A RGS3 PLEKHA4 SFRP1 BATF3 TBC1D10A RIPK1 ACSL6 VWA1 ATCAY CEMIP2 MYO5B GABRB3 KLF10 FAM174B ZNF468 RPGR CEBPB FADS3 DUSP5 TGFB1 ZSWIM4 EMP1 ADAMTS1 SOD2 STAT3 MICALL2 KREMEN2 RELL1 KLHL5 PLAU ADAM19 ZNF28 PDGFRL TAPBP NPNT NECTIN2 ORAI1 AGT DOC2B CRABP2 CTSS RNF19A TRPM8 NBL1 F3 PTP4A3 NUAK2 C4A CDC42EP5 KCNN4 ARHGEF40 ALPL MGAT3 LHX9 TNC SH2B3 TIMP1 PCDH1 CD44 FZD5 HMOX1 MATN2 RBM3 CAPN5 NFE2L3 CDKN1A AHNAK2 CDH4 RAB35 PTPRE IFNGR2 FGF2 RGS16 LPGAT1 BACE2 CLDN4 TNIP2 RNF145 PIK3CD IER2 IRF3 TAF13 CA8 CSF1 PLCD3 ZNF701 PLAT ADAMTS4 ALPK1 LGALS1 RASEF WWTR1 ZNF813 ICAM1 STOM IL6ST A2M GABRA5 BMAL2 LARP6 KIAA0040 ZFP36 CHI3L1 HLA-B RAB39A SORBS1 VDR LAPTM5 WIPF3 EBI3 CXCL10 DUSP6 LIMD2 OSCP1 NR4A3 MPZ PNKD CITED4 INSR SPSB1 BCL6 NTN1 BIRC2 TNFRSF1A ANKRD33B ERAP1 WARS1 DACT1 GUCY1B1 ASPHD1 NCOA7 PLPPR4 NR4A1 SEMA4B AHR SLC16A3 VGF PRICKLE1 NAMPT RELB OPTN INSYN2A TAGLN2 ARHGEF4 VAX1 C10orf90 PXDN GAP43 LRRN3 IL1RAP HLA-E IFIH1 NDUFB8 SERPINE1 SYNGR3 PGBD5 SPRED3 MAP3K11 ITGAV RHPN2 EFTUD2 OSBPL5 CD83 CYP1A1 DPP4 CYLD EMILIN1 SLC35F6 CAMK2D PERP OSMR ANO9 NFKBIE CYP4V2 LRRC4B NAB2 PMP22 APBA1 SYT12 SQSTM1 C1orf226 RAB13 KLHL6 IL32 NRCAM NRG1 RDH10 ZBED1 EMP3 CABLES1 COL9A1 ZNF347 ADAMTS9 NIBAN1 ZNF730 ARL6IP5 PLA2G4C ETV6 GFRA1 NFKB2 GCLM IL27RA ENPP2 IL4I1 LIFR PRKAR1B NFKBIZ CITED1 PHF24 BMP2 SGK1 MITD1 ETNK2 IGFBP3 TSC22D4 CSRP2 SPP1 SDC4 LIF CDKN2B CSRNP1 DTX3L CDKAL1 JUNB RESF1 KLF5 PGM2L1 PRR16 IRF1 IER3 CERS1 STAP2 ARRDC4 PDGFA GRB10 ZDHHC14 FJX1 GTSF1 PLEKHF1 CARS1 TNFAIP3 IFNGR1 ZNF816 MGAT4B CD63 EGR2 ZNF229 ASB9 PODXL PARP9 PTX3 NFKB1 PLLP SEMA3B SYNPO SPARCL1 ZNF667 APOL6 THY1 RIOX2 TMEM158 PPP1R18 TRAF1 JCAD ZIK1 GRAMD2B SGPP2 BCL3 EGFLAM ROBO1

Column: elife-64846-supp5.xlsx-Table_S5-Unnamed_6
Genes (303): ISG20 C1S SPARC MAP3K6 ALPK1 GCNT4 NDRG2 KIAA0040 ZFP28 PGM2L1 MTUS1 FBXO32 COL11A2 A2M KDELR3 DBP YOD1 MSMO1 RCN3 MEIS3 PDK4 IL13RA1 DTX3L LIN7A AGT ATG9B YPEL3 RPL37A PPM1K IRF9 THBS2 PROS1 DGKI PMM2 TBC1D23 TLCD2 ZFPL1 COL6A1 IDI1 VGF RAB3B FGFBP3 MERTK JAG2 F3 GREM2 OSMR PTP4A3 HABP4 CDKN1A DDR1 BLOC1S3 CLIC2 CD44 EMP1 YIPF2 CHI3L1 FSTL5 IL6R PIK3IP1 TBC1D15 SRPRA PTCHD1 ARRDC3 UFM1 CLDN4 APOL6 C1QL1 LMAN1 EML2 TMEM231 SELENOM SLC2A4 CDKL3 C4A ITGA10 DNAJB5 SEMA4B ATF3 GADD45A APOL2 GPX3 MCEE RETREG1 FAXDC2 WHR1 CCNB1IP1 STING1 GOLGB1 GOLGA3 IL21R TIMP1 PPP2R5A DUSP5 COL6A2 NPC2 PDXDC1 LYST SYNM ANXA11 MYO5B GDA GOLT1B TRPM8 ATCAY GBP2 EDEM3 NRCAM PLA2G4C SRGAP2B SYCP2 PRICKLE2 COG6 SYN3 PIM1 YPEL2 IFITM1 TAGLN2 RGS3 SLC2A3 RGS16 TRIM7 TENT5C DCDC2 APOE CRTAP MATN2 SLC30A5 SGK1 BCAM LONRF1 MAFF AHNAK THEMIS2 SPTY2D1 KCNK10 GPR107 EFNA1 JADE2 FAM114A1 TMEM50B ZNG1E NAMPT RUNX1T1 IFITM2 GOSR2 MOSPD1 ZBTB41 CLIP2 PLSCR4 S100A10 TRIQK EPHA5 TMEM120A SC5D PLPPR4 CRYAB FTL SOCS3 TTC39B MYCN BST2 ATP1B2 FMN2 TNC MVP GOLGA5 TMEM87B SLC50A1 SEC14L1 GLIS3 ARF4 FUT1 GOLGA2 ACSS2 CITED1 CCNG1 FZD5 CRELD1 COL14A1 CLU CCZ1B USP51 ITGA11 CDHR1 RPE65 FABP3 PORCN BMP5 PIKFYVE UBALD2 PJA2 TMEM97 RDH10 POLR3D ACSL6 SERPINE1 PODXL RAB4A ARID5A WIPI1 PKIG TXNIP LGMN ICAM1 LBHD1 GRIK1 BCL6 GPR20 TMCC3 CISH ARMCX1 SPTB PITPNC1 CHN2 TRAF1 N4BP2L1 NR4A3 PMP2 FGD4 ERLEC1 CIB1 HSD3B7 DNHD1 GJA3 PLPP5 AOC2 SMIM29 CBX7 C1orf162 ABCD2 KLF9 JAK3 GOLGA4 PMP22 CBS CSF1 SRPX ZNF608 GLRX HMGXB3 PHF24 LIFR SLC67A1 CAMK2D TPST1 TAF1D C12orf76 HLA-E ENO3 NEDD9 ABHD4 INSIG1 NUPR1 ADGRD1 HMGCS1 COQ8A EPHX1 KCNA4 PDP1 TSC22D3 TNFRSF1A NUAK2 TCP11L2 SLC16A4 LIPG PDE4DIP SYDE2 DCAF4L1 EIF2AK3 DRAM2 ZBTB46 ACAN PTGES MAN2A1 PDGFRB CYB561D2 RAB5A PFKFB2 SH3BP5 AHNAK2 LDLR PDP2 ULBP2 SNX10 SLC26A2 LHX9 MKNK1 VMP1 LAPTM5 CFAP263 ZFP36 CIRSR MALT1 HDAC9 AKNA EEPD1 VASH2 KLF6 SERPINA3 VMAC C9orf72 ACBD3

Column: elife-64846-supp5.xlsx-Table_S5-Unnamed_7
Genes (212): STXBP2 SWAP70 LILRB3 LTBP2 CD4 PLAU SERPINE1 NCF4 SLC10A3 COL1A2 POLD4 IL1R1 CEBPB ALOX5 DRAM1 LRRFIP1 WIPF1 MAN2B1 RBKS NPC2 FMNL1 LOX TNFAIP8 MAN2A1 RAB27A CSTA CAVIN1 LY96 CAST EHD2 BNC2 GRN CHI3L1 SCPEP1 DSC2 ASL ANXA1 SYNGR2 LILRB2 TGOLN2 SFT2D2 LAIR1 CNN2 CLEC2B GCNT1 LY75 TRPM2 S100A4 LCP2 IFI30 NOD2 IGFBP6 MYH9 FPR3 CLIC1 MYOF ITGA5 TLR4 VDR UCP2 MS4A4A ANXA4 THBS1 SAT1 HEXA MRC2 WWTR1 GNA15 MCUB CASP5 C5AR1 SLC16A3 NRP1 CPQ RABGAP1L MSR1 ALDH3B1 SH2B3 SLC11A1 ITGA4 ELF4 DSE TGFBR2 IL15RA FNDC3B CASP4 C1orf54 FHL2 RAB32 EFEMP2 COL5A1 MFSD1 AMPD3 TRADD TNFRSF11A ENG NCF2 PDPN PIGP ANXA2 EMP3 THBD FOLR2 COLGALT1 SP100 CDCP1 SEC24D CCR5 VAMP5 CASP1 IQGAP1 TNFRSF1B CTSC STAT6 TIMP1 MGST2 LGALS1 SIGLEC9 TRIM22 PYGL COL8A2 FES ADAM12 ACP3 TNFRSF1A P4HA2 ITGB2 ICAM3 SYPL1 TRIM38 ZNF217 CASP8 SHC1 STAB1 FCGR2A RRAS PTPN22 BATF MAFB S100A11 ITGAM MYO1F MAN1A1 ARPC1B ST14 PTPN6 RAC2 TEC BLVRB COL1A1 UAP1 DOK3 PLK3 YAP1 LHFPL2 ARHGAP29 CD2AP HK3 CYTIP TGFBI PROCR CLCF1 LCP1 DCBLD2 CTSZ TCIRG1 KYNU THEMIS2 S100A13 ARSJ SRPX2 LGALS3 MAPK13 HFE PLAUR FXYD5 MVP CTSB PLS3 ACSL1 SQOR RBMS1 CYBRD1 TLR2 DAB2 RUNX2 BDKRB2 RHOG LTBP1 TMBIM1 RELB COPZ2 RAB11FIP1 LAPTM5 HEXB FURIN PLA2G15 LAMB1 MGAT1 PHF11 FCGR2B CYTH4 PTPRC SLAMF8 SIGLEC7 IL4R FHOD1 CD14 PTGER4 TNFAIP3 TES SERPINA1

Column: elife-64846-supp5.xlsx-Table_S5-Unnamed_8
Genes (173): TAF5 TMCC1 PPM1D GSK3B RALGPS2 ADGRL3 SLC1A1 C1QL1 SOX10 ZNF248 RALGPS1 DLL3 CRB1 ZNF711 TTYH1 FHOD3 MLLT11 GNG4 MARCKSL1 JADE3 ZNF510 BCOR CASK DNM3 KAT7 ZFP69B MMP16 GPR17 SLCO5A1 MARCKS FLRT1 MAPT GRIA2 RAB33A DPF1 ATAD5 PAFAH1B3 KLRK1 STMN1 DBN1 CELF3 CLASP2 PFN2 SEZ6L RAD21 HOXD3 CRMP1 DUSP26 CDKN1B GADD45G ASCL1 SATB1 PPM1E BCL7A KIF21B SORCS3 PAK3 PDE10A JPT1 RNFT2 ZNF804A CA10 LPAR4 FGF9 CLGN ABAT MYO10 SPTBN2 SEC61A2 CAMSAP2 MYB CXXC4 ZNF184 PODXL2 ACTR1A FBXO21 KLRC4 KLRC3 FAM110B SCN3A TOPBP1 KDM1A CSNK1E GPM6A FXYD6 CILK1 RUFY3 PHLPP1 PURG MPPED2 YPEL1 GABRA3 DGKI TMEM35A AMOTL2 BCAN DCAF7 SOX11 HDAC2 SOX2 CHD7 PCDH11Y MATR3 MMP15 DPP6 ATP1A3 BEX1 LRRTM4 ADGRB3 TMEFF1 CDC7 NOL4 NCALD NRXN2 REEP1 ALCAM DCX PRPF31 OLIG2 P2RX7 DPYSL4 ZC4H2 TOX3 NR0B1 EPHB1 MAST1 SRGAP3 TSPAN3 ZNF286A CBX1 RAP2A NKAIN1 FERMT1 CKB CNTN1 NLGN3 PCDH11X PELI1 E2F3 PLAAT1 ARHGAP33 MVB12B VAX2 CDK5R1 GRID2 ZEB2 TOP2B STMN4 TTC3 SOX4 INAVA IL1RAPL1 CDC25A GSTA4 WASF1 MTSS1 EPB41 MAP2 SCG3 ERBB3 ARHGEF9 NCAM1 ATAT1 MYT1 NRXN1 MCM10 RBPJ PAK5 HMGB3 PLCB4 VEZF1 LRP6 CSPG5

Column: elife-64846-supp5.xlsx-Table_S5-Unnamed_9
Genes (157): SOX9 GAS1 PEPD MYO5C IRS2 ZFHX4 MLC1 RFX2 DENND2A ZNF264 ZNF227 MAB21L1 SMO QTRT1 SLC12A4 MEOX2 KCNF1 HS3ST3B1 FZD7 ZNF606 ZNF304 JAG1 SEMA6D TRIP6 SEMA6A TMEM161A B3GALT1 NDP RIN1 PLIN3 GLI2 GARRE1 NOS2 SARS2 PCSK5 ACSBG1 RGS12 LMO2 MEIS1 VAV3 DLC1 POLR1G ADGRG1 KLHL4 GRIK1 ZNF45 ZNF235 EYA2 PRPF31 ZNF20 PDGFA TMEM147 ILK FBXO17 RFXANK TGIF2 CDH4 ZNF112 GNAS ANXA5 RGS6 PTPN14 GLG1 SLC4A4 LRP10 R3HDM4 ITGA7 BMAL1 EPHB4 SLC6A11 LAMB2 SCAMP4 ACSL3 CAMK2B ARAP3 FZD3 ZNF8 SOCS2 SLC6A9 LFNG GNG7 TLE2 ZNF446 PTPRA ZNF211 OSBPL3 CDH6 SLC2A10 CARMIL1 RASGRP1 SSH3 KLHL25 DMWD NR2F6 PLA2G5 CDH2 JUND ARAP2 BTBD2 GRIK5 ITGB8 ADAM19 FGFR3 NPAS3 GSTK1 VPS16 ELOVL2 HMG20B TEAD3 LHFPL6 ABCD2 BLM PRKD2 ZNF419 HSPBP1 APBA3 CLIP2 GJA1 RBM42 KEAP1 SIPA1L1 PIPOX NES CD151 EGFR GALNT4 NPEPL1 CREB5 ERCC2 KLHDC8A AKT2 IRF3 POFUT1 TMED1 LRP5 DOCK6 CDK6 RBCK1 NR2E1 MEGF8 TBX2 PMP22 POMT2 TRIB2 SPRY2 SHOX2 ZNF671 TGFB3 ZNF134 WSCD1 MCC CALM1 LRFN3 DAG1 EXTL3 SNTA1 CC2D1A

Column: elife-64846-supp5.xlsx-Table_S5-Unnamed_10
Genes (124): VIP SNCG PDE6D CALM2 CYTH1 CAMK2G ORC4 PPA1 CCK MRPL49 PEX19 HPCAL4 TTPA ENPP4 ENPP2 THTPA TCEAL2 UGT8 SLC16A7 FBXO3 FHIT CRBN PARP8 FUT9 CHN1 CASQ1 GNAI1 SAR1A TCEAL1 ATP5MG MORF4L2 SPAST AGTPBP1 FEZF2 TMEM144 ETNPPL MAGEH1 BEST1 PGBD5 HPCA GRM1 MGST3 GUK1 IMPA1 EDIL3 SERPINI1 PLCL1 DYNC1I1 SLC30A10 FXYD1 SLC31A2 SELENOW CDC42 CRYL1 POPDC3 MDH1 NTSR2 CRYZL1 GRM3 ZSCAN31 PRPSAP2 KCNK1 ROGDI PPP2R5A CYRIB REPS2 CRYM RND1 CCDC121 ANXA7 ADD3 NDUFS3 CA4 TPM3 SH3GL3 SIRT5 ACYP2 MMD EPB41L3 SNX11 EVI2A COX5B UROS ANXA3 BASP1 NANOS1 LYRM1 SLCO1A2 BCAS1 KCNJ3 CUTC PEX11B NDRG2 ARRB1 MSRB2 CLCA4 GPR22 PPP1R1A YPEL5 SGK3 ATP5PB NSL1 ANKRD46 TSNAX SELENOP AKR7A3 MAT2B HPRT1 USP33 GABRB2 PPFIA2 MBP GABARAPL2 TTC1 ATRNL1 CPNE6 VSX1 SCHIP1 ANKS1B DHRS9 ACSL4 SH3GL2 SHTN1 MYBPC1

Column: elife-64846-supp5.xlsx-Table_S5-Unnamed_11
Genes (123): FBN1 SERPINE1 EMP1 RAB34 FGG SBNO2 TAGLN CA12 TRIM47 PARP10 ZYX GGN PMEPA1 NRP1 SERPINH1 CD151 JUNB HOMER3 UNC93B1 IFITM2 RYR3 BACE2 RRAS FAM20C PLAU S100A11 LZTS1 SLC39A8 C1QTNF1 SOCS3 CHI3L1 THBD SLC16A3 PI3 NCLN C1R IFITM3 RUNX1 TMT1B TTC38 TRABD ACTA2 TWF1 PAPPA EFEMP2 CECR2 PLEKHF1 KLF16 ICAM1 MAP2K3 FLNA FES LRRC32 SGSH CD248 BCL3 SALL4 NEURL2 PLAUR NRP2 ECE1 PDPN FOSL2 TNFRSF10D SLC12A9 ESM1 ANGPT2 SLC25A37 OSMR LPAR1 HK3 MYH9 CAVIN1 IL32 TNC EFNB2 OSBPL3 RHOJ HRH1 ANGPTL4 NECTIN2 ANPEP SPOCD1 PIEZO1 TPP1 FPR2 BHLHE40 EHD2 MMP14 DLC1 FLT1 COL4A1 PDGFA TRIM56 ITGA7 ITGA3 FGFRL1 COL4A2 PDLIM7 HSD3B7 SLC67A1 RRBP1 PLA2G5 TIMP1 PDGFRL VWA1 EMP3 CCDC9B ACTN1 EPAS1 SHC1 ITGA5 ADGRF5 MYL9 SHROOM3 PDLIM4 FCGR2C STEAP3 SERPINA1 C1RL LIF MVP DEF6

Column: elife-64846-supp5.xlsx-Table_S5-Unnamed_12
Genes (224): APOE ARHGAP22 SMOC1 DSCAM SLIT1 OPCML FBXO2 SNAP91 FERMT1 FGF13 NTRK2 ALDOC PKP4 PLCB1 STOX1 ID4 ATRNL1 SLITRK2 SOX6 ATP6V1G2 MN1 HEY2 GFRA1 TRIM31 RASSF4 NOG MAPK8IP2 CSDC2 GRIK4 KIZ ANKS1B SCN3A C1QL1 CCNK GAB2 DUSP26 LRRC4 OMG FBXL15 SGCG DOK6 CALCRL NAP1L3 NUMA1 RAB11FIP4 PCSK1N RUNDC3A OLIG1 SH3GL2 NALF1 JPH4 GLUD1 IKZF5 USH1C FAM133A TPM1 EPB41L2 TMLHE NRG3 FUT9 SEC31B SORBS1 NET1 GABBR2 NEU4 GRID1 FSD1 FGF14 EHD3 DLL1 FLRT1 ZDHHC22 SLC25A21 NKAIN4 FSTL5 DLL3 TMEM100 GNAL RPRM NDRG2 TAFA5 SSTR2 GRIA4 MARCHF8 P2RX7 KCTD4 MAF CRTC1 GGTA1 ELMO1 MICU3 SHD HSPA12A LUZP2 RPL37 IL17D GRIA2 ARPP21 CNTN3 MCF2 GRIA1 RGS9 PTGDS TNKS2 ABHD6 RGCC PDK2 RIMS2 ALDH5A1 CBX7 CRYAB THRA SORCS3 RIPPLY2 SLC1A4 KCNN3 AJAP1 PID1 RASGEF1C PHYHIPL FAM13C NCAM1 KCNQ5 TPCN2 OLIG2 PIANP KIF21B DSCAML1 B3GAT1 PDE2A FAIM2 BEND7 MMP16 RPL13 TAL1 FRY DNAJC12 SMAD9 KLRC3 GABRA3 SCG3 ARL3 PKNOX2 GAD1 WDR86 KSR2 BCAN RTN1 SNRPN ZC3H12B CSMD3 SUSD5 GNAO1 LGR5 ZNF804A RAC3 DTX4 GALNT13 SPHKAP SEZ6L ADCY2 FAM110B ACSM5 GABRB3 DPP10 F2 EPHB1 PDK4 TMOD2 FXYD6 AP2B1 TTYH1 PSD PLEKHB1 TMEM59L GPRC5B ENHO GPR158 SLC1A1 KIF1A RASL10A BMP2 MAPT SGSM1 ABLIM1 CALN1 GABBR1 FGF12 HDAC5 SLITRK5 REPS2 CYFIP2 ASB13 AKR1C1 WNT7B SSTR1 ZNF488 NTN4 P2RY13 PRKCZ HLF PHACTR3 ASCL1 DNM3 KCNB1 PARD3 MPPE1 JPH3 KIF5A NALCN HS3ST4 SCD GLUD2 OVOL1 ABLIM3 CNTN1 CMTM5 ZCCHC24 HIP1R TIMP4 SOX8 PCSK6 NRSN1 TMEM121B

Column: elife-64846-supp5.xlsx-Table_S5-Unnamed_13
Genes (174): SGO2 MTF2 CACYBP LRR1 CDC6 HAUS1 RFC4 DHFR SPIN4 E2F1 CENPW MAGOH ECT2 CCNA2 ZWILCH STIL MAGOHB KIF14 TMPO RBM24 IFT56 DYNC2I2 DRC8 SHOX2 TOP2A CEP19 BMAL2 TCF19 CCDC34 SMC4 HMGB2 CHEK1 SDHAF3 EIF1AX YEATS4 DEK RBBP8 CENPF ITGB3BP EVC2 HJURP MCM2 ABHD3 PPIG CENPE TYMS ANKEF1 NCAPG IFT74 SLF1 CCNB1 ZNF367 CEP15 MELK GGH ITGA2 MNS1 ABCA5 C17orf75 MATCAP2 DSN1 NEK2 PARPBP PDK1 DLGAP5 CENPU TIMELESS PLK4 PAIP1 KNTC1 CCNE2 WEE1 LSM5 CDKN2C NDC80 E2F8 NUF2 NASP GJC1 EXOSC9 PPIC PABPC4L BRCA1 PCLAF DBF4 HMMR CDC25C IFT25 FIRRM RRM2 RECQL PIN4 TOM1L1 KIF4A RPA3 GINS2 ACYP1 CFAP91 TMEM14B DTL MLF1 PAWR CEP152 FBXO11 NUSAP1 TTK TRIM36 ZWINT CDKN2A CENPN MAD2L1 RRM1 E2F7 EMP2 RAD51 NPHP1 CDK2 CREBZF CHAF1A GINS1 ZC3HAV1L HAUS6 HELLS TMEM38B TRMT6 TTC12 LMNB1 SPC24 ORC6 MDFIC CENPL NUCB2 TMEM106C KIF18A USP1 FBXO5 SLC25A24 EZH2 IL13RA2 LRIG3 KIF23 PCNA CENPI WDHD1 BUB1 CHAF1B CENPA TMEM79 BARD1 MCM6 NCAPH CDCA7 ATG12 MND1 FANCD2 ERCC6L CFAP96 XRCC4 AURKA TIFA CKS2 FANCI ASPM PRIM2 SMC2 RAD51AP1 DONSON TEX9 GCLM CENPK PRPS2 GMPS CCDC138 PEG10

Column: elife-64846-supp5.xlsx-Table_S5-Unnamed_14
Genes (217): DRAM1 PLAUR RIN1 BFSP1 IQGAP1 OLFML2B IL18R1 ZMYM4 TNFRSF12A MAP2 SH3BGRL3 PARVB ABCD1 MYD88 KLHL21 GFPT2 PTGER4 PXN SSH3 RAVER2 SH2D4A SH2B3 REXO2 RHOG EMP1 TFPI2 VDR DRAP1 GEM ITGA3 SLC66A3 FAH LGALS1 ATP1A1 FHL2 MOCOS NT5E CYB561 GSTA4 NSMAF PIGT FUT9 RNH1 FADD S100A10 PLCB1 SERPINE1 WIPI1 CRIM1 ANXA11 SYNJ2 SQSTM1 MAFG PRSS23 CAV1 PERP KDELR3 TMED9 STC1 GSDMD ESYT1 KCND1 RRBP1 CDKN1B ARFRP1 MYLK SDC4 B3GNT2 WDR55 ECM1 CEBPB AKR1C3 IL11 SEMA4F ACTN4 LPP PLP2 TPM2 FLII CXXC4 VCL CYBRD1 FADS3 FOSL2 FYCO1 SLC10A3 MGAT1 MVP CAST P4HA2 PARP12 MET TMEM109 LMNA APOBEC3B TIMP1 SERPINB6 TRAM2 CAV2 FOXC1 PTHLH GLT8D2 MGAT4B KCND2 PLAU ANXA1 PHLDA2 FURIN ACTN1 FLNA MT1G LIF FBRS VASP AHNAK ANP32A MYH9 S100A13 AXL BACE2 ADRM1 QSOX1 CSRP1 WDR1 PROCR COL18A1 MARCKSL1 BPNT2 UPP1 RAC2 SRPX2 MT2A HSPA5 SLC38A10 EPHA2 IER3 RBKS IL13RA1 KCNN4 PMAIP1 ADSS2 KCNAB2 CHD7 CLIC1 PNPLA2 MYOF ITGA6 YIF1A COL6A2 CD44 MYO1C ATOX1 TNFRSF10B ANXA2 S100A11 BAG3 DNAJC10 SMAGP COQ10B TAPBP TCF4 TXN ARSA TSPAN7 LRRFIP2 DLX2 SHC1 PRNP ZBTB38 ANPEP TMEM214 GLIPR1 MCFD2 PARVA RPS6KA4 CBX7 SLC4A7 G6PD GLRX CDC42EP3 DEGS1 TPD52L2 DCBLD2 SLC35C1 FOXN3 IFRD2 RHBDF2 DSTN EXOC3 MAN1A1 EMP3 EDEM1 AHNAK2 MICAL2 CRTAM ETHE1 S100A6 GBE1 ITGA5 CD46 CAPN2 MAST1 CLIP4 CUL7 RNFT2 ADORA2B RELB ANXA4 BET1L SERINC3 YIPF3 LGALS8 TSPAN1 CTNND2 ARPC1B PYGB PLEKHF1

Column: elife-64846-supp5.xlsx-Table_S5-Unnamed_15
Genes (142): CCDC28B ST3GAL6 GAB1 GPRC5B CAST GAS1 VASH1 NKX2-2 LAPTM4B GLDC NINJ2 CD44 RASL12 CSPG4 BAALC GNAZ NFAT5 ETV5 VGLL4 APBB2 CYP1B1 IRS1 SHC3 SNX27 FRMPD1 TTYH1 PNMA2 ATP6V0E2 GCNT1 NME4 COL7A1 ATP9B SPATA6 CSPG5 TUBB2B SLC4A4 GPR19 CREB5 TIMP4 BMP2K HOMER1 PTGER4 MFAP2 PPFIBP2 VEGFC TRIB2 BCAN MAP2 BCAR3 FAM131B TMPRSS5 IL1A NLGN3 CGREF1 RRAS2 HIP1 P4HA2 NES IFFO1 TMEM121 S100B ASCL1 PIK3R2 HES1 POLR2F FZD7 ELL2 AKAP12 BCHE GNG7 NOVA1 ZNF544 KANK1 LGI2 MAP2K5 RAF1 CHST11 PACC1 LEPROTL1 PLLP DNAH9 FSCN1 PTPRZ1 SOX11 TRIM24 GOLM1 MMP16 CITED1 DUSP6 MAP3K1 SDC2 SLIT2 RAP1GAP PRDM8 SRGN RBM38 PICK1 GPR68 PHLPP1 TBKBP1 TRAF4 CCND2 RGS20 QDPR IRF1 BNC2 RASSF2 MYOF ARC GPD1L SLC10A3 NDE1 MYO1C ZYX ENDOG RAPGEF4 MARCKSL1 TUBA1A RLBP1 PODXL2 AGPAT5 STARD7 HLA-DPA1 ABAT FEZ1 IDH1 TBC1D22B ATXN10 FAM114A1 SYT17 SLC19A3 COL4A6 LMF1 SLC38A3 PHACTR2 RBBP9 FSTL1 ART3 SYT11 RAB27A PTGS2 DBI

Column: elife-64846-fig2-data2.xlsx-Figure_2J-Unnamed_4
Caption: Source data of Figure 2A, C–E, G–J
Genes (6): FOSL1 SERPINE1 ITGA3 TNC ITGA5 PLAU

Column: elife-64846-fig2-figsupp2-data4.xlsx-Figure2-S2C-Unnamed_4; elife-64846-fig2-figsupp2-data4.xlsx-Figure2-S2G-Unnamed_4
Caption: Source data of Figure 2—figure supplement 2C, G–I
Genes (5): SERPINE1 PLAU ITGA5 ITGA3 TNC

Column: elife-64846-fig2-figsupp2-data4.xlsx-Figure2-S2H-Unnamed_4; elife-64846-fig2-figsupp2-data4.xlsx-Figure2-S2I-Unnamed_4
Caption: Source data of Figure 2—figure supplement 2C, G–I
Genes (5): RUNX1 FOSL2 CEBPB STAT3 BHLHE40
